Source: Rummagene, which extracts columns of genes from supplementary tables. Genes are given as human symbols even where the study used another organism, and not in the table's order.

Genes (15): SOX6, DNMT3B, CXCL12, ZFPM2, WBP2, PTEN, USP22, MST1, YWHAH, GPR39, WT1, LATS1, LATS2, SMAD7, TRIM27
Column: fgene-13-910733.nxml--Target_gene
Caption: various cancer, including HCC, and since several signaling pathways are substantially associated with it (**Table 1**)  Differentially expressed miRNA profile in crucial signaling pathways of HCCGPR39YWHAHFOG2TRIM27PTENN-cadherin and Vimentin proteinMST1LATS1DNMT3BLATS2SMAD7RORαUSP22CXCL12SOX6PRC1 and β-cateninWBP2WT1

Paper: PMC9478853
